Paper: PMC9117979
Gene lists read by software from the paper's tables and supplementary files (Rummagene). Names were converted to human gene symbols, whatever the organism studied; row order is not kept.

Column: 12014_2022_9356_MOESM1_ESM.docx-1-node1
Caption: There were 35 proteins expressed differentially between cases and controls (absolute fold change ≥ **1**)  Additional file 1: Table S1. Functional GO analysis of 35 differentially expressed proteins between cases and controls. Table S2. The results table of protein–protein interaction analysis on selected differentially expressed proteins. Table S3. Multivariate logistic regression analysis on the association of maternal plasma CFHR4 with fetal VSD
Genes (24): ACTA1, APOA1, APOC2, APOH, C3, CFL1, DAG1, F2, FGA, FGB, FGF2, FGG, FN1, GRN, GSN, HRG, HSPG2, KRT14, KRT2, MASP1, MASP2, NID1, PLG, VASP

Column: 12014_2022_9356_MOESM1_ESM.docx-1-node2
Genes (26): APOC2, APOH, CFHR1, CFHR4, CFL1, DAG1, F2, FGA, FGB, FGG, FN1, GRN, GSN, HRG, HSPG2, KRT5, LPL, MASP1, MASP2, MBL2, NID1, NID2, PLG, SERPINC1, VASP, VCL
